Paper: PMC9719934 (part 2 of 2)
Gene lists read by software from the paper's tables and supplementary files (Rummagene). Names were converted to human gene symbols, whatever the organism studied; row order is not kept.

Column: mmc5.xlsx-Naive_CD4T-Table_S3_Different_Expression_Genes_Between_Day0_and_Other_Time_Points_in_T_cell_Subsets_Related_to_Figure_3
Genes (546): JADE2 NKTR RACK1 GGNBP2 CD3E DDIT4 TERF2IP DUSP1 POLR2A TSC22D3 URI1 RNF145 LTB NCOR1 C9orf78 EZR SMG1 KLF9 AKAP9 DYNC1H1 JUND TTN ANKRD36C RNMT PCBP2 NEMF TLN1 USP36 RBM26 ENO1 PITHD1 EGLN2 CAPZB DYNLL2 TNRC6A LARS1 SSRP1 BCL2 LTBP3 UBC TMEM123 ATXN2L TXNIP NFATC2IP HSP90B1 CD81 RNF187 CELF2 HSPD1 GIMAP5 DDX3Y ACTR2 ESYT1 SAE1 GNB2 IRF3 CREBBP UBA52 CSRNP1 SESN1 HNRNPH3 CD82 CD84 ETS1 TRIM28 HNRNPD EIF4B LDLRAP1 SPOP NBEAL1 ZBTB7A APBA2 PELI1 HNRNPH1 PPP1R15A EIF4EBP2 BST2 GIGYF1 MAN2C1 WWP1 CCT4 SUN2 EEF2 CDK11A PRPF6 KLF2 IER2 KLHDC3 MAP2K7 ANKHD1 RSRC2 CLSTN1 LITAF CUTA IL6R CACNA1I MDN1 ANP32B TMBIM6 IFRD1 USP34 PAK2 DUSP2 BABAM1 BRD4 PHF1 PACS1 SELPLG TPM2 SMARCC1 HIF1A USP7 FLNA CCND2 LAPTM5 TNRC6C SPG7 CXCR4 HUWE1 TPR TUBA1A PRP4K EIF3E EIF4G2 DAZAP1 TPM3 BOD1L1 GYPC FOSB YPEL5 MYH9 IKZF3 GOLGA4 SARAF BLTP1 ANXA6 HNRNPA0 CDK5RAP2 SLTM MTDH PEBP1 XRN1 TAPBP FUS PDE3B DNAJB2 GADD45B ARRDC3 BRD9 NMT2 SRGN KMT2C YIPF4 PBXIP1 ATP6V0C SRRM1 VPS13C IL32 DNAJB1 JAK3 NFATC3 TAF15 ZFAND5 PPP6R1 ZFP36L2 CALM3 BTG2 HMGB1 RIF1 HSPA8 MACF1 SRRM2 NDFIP1 FOS CFAP20 KHSRP ARPC4 PPP1R2 ROCK1 IL11RA VCPKMT CDK11B HNRNPUL1 GRK2 ATP1A1 ERICH1 LIME1 DDX24 MLLT6 SUPT5H SAFB WIPI2 ITPKB EPB41 PLK3 BCL11B ST13 FLOT2 KLF12 SFPQ PSAP HERC1 EHBP1L1 ARHGEF18 KMT2A MBP LENG8 RSF1 OBSCN RNPEPL1 FNBP4 FASTK SUGP2 SRSF7 TSPYL2 PTP4A2 SDCBP ANKRD36B SAT1 SAMHD1 PPM1K CDKN2D SREK1 NFKBIA NIPBL PIM1 PPP1R18 ATP2A3 JAK1 UPP1 DDX3X CCND3 AQP3 LY6E TCIRG1 ZFP36 WDR74 SF1 HDAC7 RAB29 FUBP1 TMC8 DYNLT1 GOLGA8A FAM107B SYNE2 CYTH1 NPEPL1 PRPF8 DGKZ SHISA5 STK38 SCAPER ARL4C EEF1G PNRC1 ITPR2 SCAF11 SUMF2 ARHGAP45 PPP6R3 CYCS SLA HLA-E KHDRBS1 HBB ARID4B PASK ARRDC2 CEP350 GIMAP1 ACTR3 CLK1 ATP8B2 PXN FYN DNAJC7 ARHGAP30 HNRNPUL2 DDX17 GLG1 PDCD4 CANX YPEL2 CD37 SP110 WHAMM MYADM CNN2 YWHAB IER5 BRK1 TCF25 BPTF CHD4 RASGRP2 SNRPA RBM38 DDX21 SFI1 SRSF4 VOPP1 SRSF3 CTDSP2 SEMA4D FAM193B RANGAP1 ZBTB10 ZNF316 AAK1 MYCBP2 TRIM56 PCNT PIK3IP1 UBXN1 SLC4A7 RFLNB TSPAN14 ACAP1 HSPA5 TOB1 GCC2 H1-10 CHMP4B RHOA POU2F2 SNRNP70 LCP1 CELF1 EML4 MPHOSPH8 IQGAP2 LBH ARHGAP4 HLA-C ABCA7 MYC CDC25B ISG20 PTP4A1 FKBP5 HNRNPU ATRX ANXA1 ACTG1 NOSIP HERC2 OSER1 SPN LEPROTL1 VAMP2 NXF1 OGT BCAP31 PCBP1 USP8 RICTOR ZRSR2 TRA2B GIMAP1-GIMAP5 SLC25A3 RUNX3 EIF1AX CCDC142 TAX1BP1 EML3 TNFRSF1B HLA-A USP9Y TUBA4A PRKX TARS3 RAC1 SAFB2 VPS51 LRRFIP1 TMF1 CWF19L2 EIF4A1 SMCHD1 SMC3 DDIT3 YY1 PDE7A STK17A CCDC88B ARPC2 ANKRD11 RBM25 ITGB1 EIF3A SPAG9 EEF1D AHNAK MFHAS1 STMN3 VPS13D SLC25A45 BIN1 RGCC TNRC6B ST3GAL1 UBALD2 SET AKT2 TNFAIP3 FTL HSP90AB1 LCK SYNCRIP SMAP2 RASA3 PRRC2C SF3A1 ACTN1 TMEM259 ICAM3 GDI2 SBDS TCF7 SELL FOXP1 SEC31B MOGS PA2G4 SLC2A3 DIP2A CNTRL CD53 CIB1 BDP1 RAB1B PPP1R12A PIK3CD ANP32A CD6 TSHZ2 ZFP36L1 RB1CC1 CYTH4 MYLIP GDI1 UTRN KTN1 PCSK7 CITED2 CBX7 ZNF395 KRT72 EIF3L ODC1 PABPC1 BCL9L RNF213 IARS2 IQGAP1 RABL6 HSPA9 GPRASP1 CHD7 CHD1 GANAB ANKRD36 PCM1 TMEM245 RAD50 LMBR1L GNAI2 GATA3 CCNI ATP2B1 MAPK1IP1L MKNK2 TECPR1 ANO9 GOLGA8B LUC7L3 MSN TCEA1 KLF6 CHD2 DNAJA1 NDUFV1 BTG1 CD69 HECA JUN TSC22D4 HMGA1 KPNB1 TMC6 NR1D2 TSPYL1 HNRNPA1 STAT5A CCDC141 CCDC88C BRD2 CCNG1 ADGRE5 DAZAP2 DIAPH1 H3-3B BUD31 CSDE1 KDM2A HNRNPM ERAP2 UBE2G2 EIF3K CTSD STT3B PGGHG MGAT1 SORL1 ZAP70 CIRBP WDR70 HNRNPL KLF13 PER1 TRABD YTHDC1 PRKDC ACTB IL10RA CEP290 IRS2 SERBP1 CD44 EIF3B HSP90AA1 ARID4A NUCLEOLIN JUNB CHD3 NAP1L4 COTL1 LRCH4 PARP1 ANKHD1-EIF4EBP3 VIM DDX6 EIF2S3 RNF166 SUPT6H

Column: mmc5.xlsx-Naive_CD8T-Table_S3_Different_Expression_Genes_Between_Day0_and_Other_Time_Points_in_T_cell_Subsets_Related_to_Figure_3
Genes (488): ANKRD36C MAT2B PRP4K MLXIP BTG1 ZFP36 EEF1G KHDRBS1 TRA2B TECPR1 PXN ARHGEF1 KMT2C MLLT6 CEP350 FASTK FBL EGLN2 PRKCH DAZAP1 ARHGEF18 FMNL1 FAM193B STK38 TNRC6A HNRNPH3 FYN ZNF316 HNRNPUL2 RASSF5 SARAF MYH9 SPG7 KHSRP LARP1 BPTF SEMA4D GADD45B MAN2C1 HSPA8 EVL SAP25 GNAI2 HLA-DPB1 PABPC1 DDX3X NFKB1 CD69 UBALD2 HSPA9 PRRC2B GANAB PGGHG RBM8A TMC6 PTP4A2 NUS1 PSAP CCNI RBM25 CLK1 IDS PRPF8 RNF157 EIF1AX ZBTB7A S1PR4 CCNY UCP2 SMC5 HLA-A ERAP2 EIF4B SENP6 PPP6R1 TAP1 BTG2 SLFN5 SLC38A1 TPR ENGASE CDC25B UTRN MAN2A1 CITED2 ZFAND5 GMCL1 BAZ2B YIPF4 SLC25A45 HNRNPA0 ACTG1 ARID4B PBXIP1 CALM3 ZC3HAV1 SLTM SAMHD1 IFRD1 RNMT MYCBP2 CSRNP1 SRRM2 CAPZB UBA52 RCSD1 LRRFIP1 EZR OBSCN CYTH4 CALM1 ANKRD12 TOB1 RAP1B TAX1BP1 SFPQ EIF4EBP2 HSP90AB1 IRF3 SELPLG TUBA1A SAMD9L HECA SRSF11 PIK3CD PDCD4 SMCHD1 TXNIP PTPN4 BLTP1 ATM HLA-C PACS1 LTBP3 VAMP1 FAM120A LRRN3 AK3 BRD2 ZNF580 DUSP1 IARS2 TMEM123 PDE7A DUSP2 BRD9 TTN ATAD3B KPNB1 MBP SBDS NISCH MSN TSPAN32 SLA FOS AAK1 ODC1 NDUFV1 DDX42 HERC1 APBA2 SUZ12 RB1CC1 CHD2 NR4A2 CBX7 EIF4A1 AKAP9 TNRC6B SAT1 DYNC1H1 RACK1 SPEN SORL1 ARPC2 ENO1 TRIM28 PLCL2 YPEL5 EEF1D JAML RASGRP2 LAPTM5 ETS1 ESYT1 AKT2 MED1 ANKRD26 IRS2 SUN2 TUBA4A LENG8 PPP1R15A LBH GIMAP1-GIMAP5 NDFIP1 CORO1A KLHDC3 GOLGA8A TCEA1 CELF2 HLA-E WDR74 ANKRD36 KIF5B SELL IKZF3 HDAC7 PPP1R18 SERBP1 AKNA USP53 BCL2 RBM5 TNFRSF14 IL2RG LPAR2 HNRNPM CCND3 STAG2 FLNA DDX21 BOD1L1 IL7R SYNE2 CD53 TNFAIP3 TCF7 CANX SNX9 URI1 PER1 ANKRD11 ATRX SF1 IER2 DDX3Y C9orf78 DNAJC7 RASA3 N4BP2 SNRNP70 SERINC5 TSPYL1 RBMS1 ZAP70 JAK3 TBCC YBX3 LUC7L2 LDLRAP1 KRT72 ARHGAP30 JUND CDK11A BST2 ST3GAL1 RAD50 NUDT3 SUGP2 MACF1 DNAJB1 DPEP2 PTP4A1 LRPPRC CCNG1 KLF6 CFAP20 GRK2 CELF1 ARHGAP4 EIF3K NAP1L4 NFKBIA HSPA5 PDE3B ZBTB4 FUS LEF1 PCBP2 ARL4A HK1 CD44 TPM3 TAB2 CEP290 CD37 KLF9 NBEAL1 CIRBP CD6 RNF213 PHF1 LRBA SETD5 ACTB EEIG1 GPRASP1 EIF3B BCAS2 LMBR1L STK17A RBM26 ENTPD6 TAPBP SCAF11 JUNB BACH2 CCT8 MTDH CNN2 ANP32B OGT NAA16 FOSB GOLGA8B ARRDC3 XIAP FOXP1 ZFC3H1 JAK1 LUC7L3 TSC22D3 SRGN ANKRD36B MDN1 TRIM56 ABTB1 TRA2A RGCC PCSK7 EEF2 STAT1 RBM38 NUCLEOLIN ACAP1 EHD1 MYADM PCBP1 JUN HSP90AA1 LCP1 EIF4G2 DENR GABPB2 PABPC4 VAMP2 HBB SRSF3 DDX17 DDIT4 GCC2 SREK1 ARRB2 PCNT NFATC2IP CCT4 NPEPL1 HMGB1 ATP6V0C FLOT2 ARHGAP45 H3-3B RNF187 ATP2A3 CHD3 BDP1 ISG20 RAB29 NIN PLK3 FNBP4 CD3E IL6R MAP2K7 HNRNPH1 METTL9 GGNBP2 VPS51 LITAF POU2F2 TSPYL2 SRSF5 ARPC4 PIK3IP1 CNTRL NIPBL ATP2B1 IVNS1ABP CD84 KDM2A EHBP1L1 CYTH1 PRDX6 D2HGDH CUL4A SEC31B FCMR RAC1 TNRC6C VPS13C ZNF638 PCM1 ACTN1 DEK UGP2 RICTOR ZFP36L2 FKBP5 EIF3A DNAJA1 BCL11B MPHOSPH8 GLG1 PRMT2 NKTR MGAT1 ATP1A1 BUD31 GIGYF1 NFATC3 MCUB SUPT6H TCF25 NUMA1 PPP1R2 TRABD2A SATB1 PIM1 PIP4K2A STAT5A GABARAPL1 CCSER2 PRRC2C FAM107B SLC2A3 CCDC88B HNRNPU CTSD ANO9 CDK5RAP2 BRD4 CSDE1 ANXA6 RNF166 G3BP2 KMT2A GIMAP1 AQP3 EIF2AK1 BCL9L KLF2 YTHDC1 ANKHD1 IPCEF1 ARRDC2 EIF2S3 HNRNPD FBXO32 EML3 HSP90B1 CAP1 TSC22D4 FNBP1 SAE1 OSER1 TMC8 H1-10 ZFP36L1 NXF1 SUPT5H CHD1 ROCK1 IQGAP1 CWF19L2 LCK DDX24 ANKRD44 EIF3L BTN3A2 RUNX3 IL10RA SMAP2 YWHAB HP1BP3 MYC DIP2A

Column: mmc5.xlsx-Treg-Table_S3_Different_Expression_Genes_Between_Day0_and_Other_Time_Points_in_T_cell_Subsets_Related_to_Figure_3
Genes (216): UTRN PMAIP1 MTDH NAP1L1 EIF3A CDC42 SUMO2 ZFP36L2 PIK3IP1 PSIP1 CELF2 ARPC4 ELF1 PIP4K2A PRRC2C TXNIP NFKBIA TSC22D3 EEF2 BTG2 CXCR4 DDX21 CYBA SLFN5 TCF25 SH3KBP1 MAPK1 SELL GRK2 PPIA PTMA ELK3 PTP4A2 RCAN3 UBA52 EZR LENG8 YWHAQ FOS B4GALT1 TNFRSF1B ANKRD36C FCMR RASSF5 FTL SAT1 IKZF3 DENR RNF38 LAPTM5 PPP1R15A SBDS CCNI ISG20 ANKRD36B TRAM1 TUBA1A ACTR2 MYH9 RASGRP2 TIGIT CALCOCO2 LSM14A KLF9 IER2 BCL2 WDR74 ANKRD36 PRDM1 NUCLEOLIN JUNB PGAM1 SLAIN2 PARP1 GNB1 SELPLG SF3B2 EIF3G PCM1 SYNE2 NDFIP1 EID1 ARHGAP45 C12orf57 TPM3 SSR1 DDX6 OPTN HSP90AA1 ATP2B1 FOXO1 IL6R MAT2B HERPUD1 TSPYL2 SF1 ZBTB38 GIMAP1 LCP1 RHOA CALM2 HECA ETS1 GIMAP6 DNAJC2 RSRC2 JUND PPP1R18 TBCC VPS51 PHF1 XRCC5 NHERF1 PELI1 HNRNPUL2 S100A4 S1PR4 GIMAP4 BUD31 RNMT CD3E PPM1G BOD1L1 PER1 EEF1D EIF4B ARID1A PBXIP1 KHDRBS1 VAMP2 HLA-E EIF3K YTHDC1 RCSD1 TUBA4A TMEM123 KLF13 RUNX3 SET UGP2 BTG1 CAB39 SLA GIMAP7 UBALD2 RAC1 TCEA1 SLC38A1 PSAP FOSB CD53 ENO1 LBH YWHAZ TSC22D4 SMCHD1 TTN LITAF SNRNP70 ADD1 TAX1BP1 ARL6IP5 HLA-A CDC25B BIRC3 SUN2 JUN DUSP1 KLF6 HNRNPM UBC HSPA8 RBM38 FKBP5 PIM1 LDHB PGGHG EIF3L RAP1A HSP90AB1 TAB2 ANP32B BTG3 HBB EIF4G2 BRK1 YWHAB DDX17 CALM1 RNF187 SCP2 HSP90B1 UBL3 FAM107B ANP32E JMY AHNAK DDIT4 SMAP2 PABPC1 SHMT2 TRA2B ACTG1 PTGES3 ZFP36L1 LEF1 TERF2IP ITGB1 SARAF TNFAIP3 CCNG1 IL10RA HNRNPA0 TPR EGLN2 PCBP1

Column: mmc5.xlsx-IFI_T-Table_S3_Different_Expression_Genes_Between_Day0_and_Other_Time_Points_in_T_cell_Subsets_Related_to_Figure_3
Genes (59): BCL11B IL32 LBH ELF1 CAPN2 COTL1 GNB1 HUWE1 HSP90AB1 EEF1D GIMAP1 PBXIP1 HSP90AA1 SYNE2 EEF2 TPM3 NFKBIA ACTB PIM1 CELF2 IER2 HLA-A PTP4A2 HLA-B HNRNPH3 TXNIP JUND ZFP36L2 TSC22D3 CLK1 TMEM123 SUN2 TAGLN2 HSPA8 TRA2B ATP1A1 PCBP1 MACF1 KLF6 STAT5A IL10RA IKZF3 FOSB ANKRD36C CD84 PIK3IP1 GIMAP5 JUN MTDH SAMD9L GIMAP1-GIMAP5 CD3G CEP290 ETS1 PSAP ATP6V0E1 PABPC1 ARHGAP30 CCNI

Column: mmc5.xlsx-CD16_NK-Table_S3_Different_Expression_Genes_Between_Day0_and_Other_Time_Points_in_T_cell_Subsets_Related_to_Figure_3
Genes (649): CPT1A CSRNP1 RASGRP2 RCSD1 HNRNPU ACTR3 FAM107B SLAMF7 RNF166 HIF1A YTHDC1 CYTH1 SFPQ SUMF2 NUCKS1 ANP32B SERPINB1 TSPOAP1 INPP5D DCTN1 RASAL3 UBALD2 PLEKHF1 TBX21 ST6GALNAC6 MTDH MON1B MED4 RNMT CCNL1 JMJD6 ANXA6 ITPR2 CCNH ENO1 FUBP1 TGOLN2 ARPC4 ISG20 MATK DNAJC7 CIRBP HERPUD2 FOSL2 ARID4A FNBP4 KLF9 RGS1 AAK1 GOLGA3 ALOX5AP UCP2 LCP1 LARS1 PTBP3 AP2B1 NFIL3 DDIT3 FOXN3 DHRS7 RNPEPL1 PSTPIP1 ARHGDIA ESYT2 EIF4G3 MT2A ARHGAP30 TPP1 HSPA5 CEP350 RHOA SLC27A3 PIK3CD ATP2B1 JADE2 EIF4G2 SSR1 TCF25 SUGP2 OSTF1 SMARCA5 STK40 PARP1 USP47 DDX6 CD6 IQGAP2 BECN1 MAP3K8 ZC3HAV1 ARID4B RNF187 RAB29 GOLGA8B WDR1 CD2 SMCHD1 CLK1 LITAF STAU1 INPP4A GATAD2A EFR3A IQGAP1 VAMP2 ZFP36 CYFIP2 SEMA4D CD69 CYCS USP1 YIPF4 BAZ1B HOPX ZBTB38 CAST HLA-B RALBP1 CAPNS1 DEK SLFN5 SNX6 SMARCA2 TPR TCEA1 ARPC5 TBC1D10C HIPK1 GCC2 MEX3C HSP90AA1 CCL4L2 XRCC5 WDR74 SUPT16H CDK5RAP3 DAZAP1 ADGRG1 STK39 HTATSF1 SET CX3CR1 URI1 TNRC6C ANKRD36C PDE4D PIGS CTDSP1 ROCK1 CDC42EP3 EEF1D CD53 DYNC1H1 BTG2 KLRD1 SPOP CCL4 YWHAB PPP1R15A ZNF638 GNA13 CXCR4 GNAI2 SAFB TSPAN32 STK38 FGL2 KLHDC3 ATP2A3 TTC38 EIF4EBP2 TOP2B TPM3 APOBEC3C HELZ RFC1 LY6E TSC22D4 BCL9L PRKCB RNF20 RBM39 PLCL2 FLNA ROCK2 CCNI SH3KBP1 SRRM1 ITPRIP DUSP2 PRPF6 PTPRCAP GIMAP6 SCAPER PCM1 SPN LUC7L3 FAM193B ENC1 ZBTB16 HNRNPH1 MCL1 CHMP4A CD81 CLIP1 ZC3H15 COMMD7 GRK2 BRD3 ATP2B4 LAPTM5 IRF3 HNRNPD TCIRG1 ARPC2 PIP4K2A VAMP8 CXCR2 DUSP1 JADE1 DGKZ RAB1B BRD4 C9orf78 ANKRD36 FGD3 DYNLL2 DCAF7 PRR5 RBM26 ACTN4 GMCL1 VEZF1 PER1 VPS37B PPP3CA CNN2 FAM120A DDX3Y TES XRN1 ADD1 PXN EIF2S2 JUN CD3E TARS1 ITGAM SAMHD1 TMF1 LNPEP CFL1 PMAIP1 CTBP1 EIF5B MAN1A2 CD37 EEF2 SAFB2 AFTPH MAT2B ARHGAP9 MYOM2 REST RAB11B RSL1D1 ABCF1 GANAB IMP3 DAZAP2 ACAP1 PPP2R5C ZFP36L2 PFN1 ARL4C MACF1 SMARCC1 SUPT5H SH2D1A PRDM1 CMKLR1 PDIA3 DENND2D EIF3J PRKAR2A TLN1 METAP2 IL32 IDI1 MAST3 BCLAF1 STOM CCDC88B VASP USP7 TMSB10 CYTH4 PIK3AP1 ADD3 DDX23 DDX17 DSTN SMC1A EOMES IFNGR1 CCT4 BIN1 SYNE1 CDC42 EGLN2 B4GALT1 ANKRD11 PLEKHG3 SMAP2 RSF1 RAD50 BTG1 NHERF1 CNTRL F2R BATF PTP4A2 SMC3 TSPAN14 CELF2 TLE4 THEMIS2 APOBR LAIR1 FGFR1OP2 SLK ERGIC1 ANP32E TRIP11 TSPYL2 NCAM1 FOSB ANKRD36B MIDN ACAP2 WBP1L GNLY GNB2 GZMA CDC25B CHD4 CEP290 COLQ SETX PGGHG CDK5RAP2 TRA2B KLF6 BDP1 GSAP VOPP1 JAK1 ARHGAP4 JUNB ZAP70 FASTK SPON2 SENP6 MAN2C1 CD160 CYTIP TLE1 KMT5B HSP90B1 PIK3IP1 ZFP36L1 NBEAL2 MYO9B GNPTAB ATRX MAPKAPK2 XBP1 CTCF RB1CC1 SP110 RAC1 UBE2G2 IL10RA S1PR4 FOS SERBP1 XIAP DDX21 PNRC1 LRRFIP1 SYF2 ATP6V0C MATR3 HCFC1 SIGIRR MEF2D MTPN CAP1 UBA52 NUB1 FCRL3 KPNB1 JUND SPEN MAPK1 KLF13 PPP6R1 ITGAX STARD7 TMEM259 SASH3 GABARAPL1 SUN2 GIMAP4 KDM5A VHL SRSF3 CORO1B MYO1F ARF6 NOP58 KLRF1 EIF2AK1 UBTF TRAF3IP3 PDZD4 TRABD HMGN2 RAP1B GPR65 S100A4 MDN1 NMT1 IKZF1 CBX6 CCL3 MRFAP1L1 CCND3 LIPA DNAJC1 PLEKHA2 GDI2 ZFAND2B CTR9 SERTAD1 HNRNPL CDK11A H3-3B HNRNPUL1 PSAP UTRN DDX46 LASP1 DDIT4 POFUT4 CEBPD CAPZB PPP1R18 CD7 TMC8 PTGES3 ABHD17A SUZ12 ZKSCAN1 HCLS1 PCBP1 TACC1 SYNCRIP GOLGA4 PIM1 EZR SBNO1 NKG7 BOD1L1 MOB3A HDAC7 BST2 ANKRD12 AREG RUNX3 NOTCH1 SNX18 ARHGAP45 RGS2 DDX42 MVD ETS1 NCR1 PRF1 AKAP9 CTSD AGGF1 TCHP DYNLT1 NDUFV1 HNRNPF BCAP31 ACTB TPM4 LUC7L2 HLA-A DCTN5 ARID1A GLIPR2 PDCD4 HSP90AB1 HNRNPA0 EPC1 FKBP11 TAX1BP1 CHST2 SLTM EIF2S3 LENG8 NFKBIZ DDX24 STK17A PRR5L LAX1 MAFF RBM5 MYCBP2 PLCB2 SLC2A3 NFKBIB PHF20 LRCH4 RBM25 DIAPH1 NR1D2 TMT1A KMT2A ZMAT2 NUCLEOLIN FUS MBP SYNE2 PAK2 PIK3R1 BAZ2B GIMAP7 IKZF3 CHD3 TAPBP EIF3A PPM1K NRBP1 FASLG LEPROTL1 XAF1 PKN1 TSC22D3 PTPRC LDLR C6orf62 ZBTB7A HNRNPM LBH ZRSR2 NFATC3 AHNAK HIPK2 BPTF ANP32A PSIP1 BRD2 OFD1 PTPN18 ITGB1 MYO5A NAP1L4 UHMK1 UGP2 RASA3 EIF2AK2 CELF1 CDK11B CXXC5 DYNC2I1 BCL11B EIF1AX RAB11FIP1 JOSD1 CCNT1 ADSS2 H1-10 ACTG1 HSPA8 IL2RG S1PR1 PRRC2C RNF213 NIPBL ARL6IP5 SCAF11 SELPLG SLA PPP2R5E TXNIP RSRC2 LPCAT1 IER2 MAPK1IP1L SH3BP5 ZC3H13 RNF125 HNRNPUL2 KHSRP RIF1 SURF4 FGR KRI1 ACTR2 PRKACB TMBIM6 SAMD3 RAB37 KTN1 SNRNP70 NEIL1 FKBP5 NFATC2 SF1 SPTBN1 TTC1 OPTN SBDS NFKBIA EIF3B FCMR MPHOSPH8 RAB5B NIN CHD2 VPS13C ADGRE5 SDCBP CANX MAP2K7 RANGAP1 PPP4R3A NCOR1 RBM38 TRIM56 GIMAP1 DDX3X STK17B ZNF106 ERBIN

Column: mmc5.xlsx-XCL1_NK-Table_S3_Different_Expression_Genes_Between_Day0_and_Other_Time_Points_in_T_cell_Subsets_Related_to_Figure_3
Genes (53): TSC22D3 TPM3 JUND ZFP36L2 IL2RB UBALD2 KLRD1 HSP90AB1 WDR74 HLA-B H3-3B TMSB10 LCP1 NCR1 CTSD PIK3IP1 ARL4C YWHAH GNLY PTP4A2 HSPA8 ADGRE5 NKG7 AREG ACTG1 SUN2 MACF1 ARPC4 SNX18 BTG1 PDCD4 ACTB PER1 ETS1 CCNI PSAP ZBTB38 TAMALIN SELL TXNIP IL2RG HSP90AA1 SLFN5 PMAIP1 RUNX3 ZFP36 JAK1 RASA3 AHNAK CITED2 HSPA5 HLA-A ANP32E
